Paper: PMC9308548
Source: Rummagene, which extracts columns of genes from supplementary tables. Genes are given as human symbols even where the study used another organism, and not in the table's order.

Column: IJE2022-4995196.nxml--Node
Caption: given greater importance. The top 10 of the 67 ego genes are shown in **Table 3**  The top 10 key ego genes based on ego-net analysisPOLA1FAM155BAMMECR1THOC2CCND1CLDN11IDSTSTRBPJGNA11
Genes (10): AMMECR1, CCND1, CLDN11, GNA11, IDS, NALF2, POLA1, RBPJ, THOC2, TST
